Paper: PMC9905851
Gene lists read by software from the paper's tables and supplementary files (Rummagene). Names were converted to human gene symbols, whatever the organism studied; row order is not kept.

Column: fonc-12-1087989.nxml--Helicase
Caption: hallmark of excessive cell proliferation, DEAD/H-box helicases are often overexpressed in cancer cells ( **Table 1**)  Abnormal expression of DEAD/H-box helicases in cancersDDX1DDX2 (eIF4A)DDX3XDDX4 (Vasa)DDX5 (p68)DDX6(RCK/p54)DDX10DDX11 (ChlR1)DDX17 (p72)DDX18DDX20DDX21DDX23DDX27DDX31DDX39B (BAT1)DDX43 (HAGE)DDX49DDX53 (CAGE)DDX56DDX58 (RIG-I)DHX9 (RHA)DHX15DHX32DHX33DHX36 (G4R1, RHAU)DHX37
Genes (16): DDX1, DDX10, DDX18, DDX20, DDX21, DDX23, DDX27, DDX31, DDX3X, DDX49, DDX56, DDX6, DHX15, DHX32, DHX33, DHX37
